Paper: PMC11101681 (part 7 of 25)
Source: Rummagene, which extracts columns of genes from supplementary tables. Genes are given as human symbols even where the study used another organism, and not in the table's order.

Column: mmc4.xlsx-SAINT_NT_Analysis_SLD5_vs_GFP-PreyGene
Genes (1365): RAB6A COLGALT1 ZNF512 GNL2 STAT1 CUL4B A2M PRRC2A TAGLN2 RPL17 RPL14 POLR3A KARS1 NOC2L HPRT1 MCM5 MAP2K1 SEC61A1 MOGS EXOSC9 ENO1 COPB2 CCT2 RUVBL1 EEF1A1 LRP2 TPP2 CAMK2D SDHA PRCC LRRC40 SMCHD1 TCERG1 LRRC41 DVL2 LCLAT1 DSG1 ME2 RPL3 NOP14 CHD4 H1-2 ECPAS SEMA3D METTL1 BOD1L1 EPB41L3 PLRG1 NSUN2 PRMT5 ABCE1 AGPS RPS9 IPO8 NAE1 CSK DDX6 ADAR PPP1CB NIPSNAP1 CDIPT GSK3A ANKHD1 RRP1 DARS2 ALG8 LRIF1 RPL6 SFPQ RAB8A DDX5 DCP1A HADHA MPDU1 CSDE1 APOO PPP1CC SPART COPS4 RPL7A PLD3 CDC27 VRK1 PYGB PTBP2 PTPN11 HSPA9 PSMA7 PPIA NELFA IPO9 GSTK1 CCNB1 DSP CDK1 ATR B2M PA2G4 ADH5 TTLL12 EPS15 NCAPG2 TUBGCP3 RFC3 PDCD6 MACF1 EIF3C PHB1 RBSN CSNK2A2 AP3S1 ARHGAP6 DCUN1D5 TNRC6B ARF5 GANAB MYH10 ZC3H18 DBNL HMGB1 FLII ANXA2 YKT6 PGAM1 COPS7A AGT EIF3L CUL1 RPS20 RPS19 APOOL PISD AHSA1 PUS7 PAFAH1B1 COQ8A TRIM25 GEMIN5 DDX24 POLD1 DDX3X VAPA FASTKD2 GINS4 BCLAF1 CPSF1 ACTC1 RBM4 SF3A3 RAN RFC5 PRAF2 COPA CYRIB YWHAQ SYNE2 DDX51 RBMX RAD50 SNRPB TP53BP2 MAST2 CYB5R3 HNRNPA3 TMEM97 NOL10 NUP155 CAND1 TAF9 NNT GK ATXN2L YEATS2 ACLY MTDH SUGT1 ISOC1 NPM1 TTC28 DYNC1LI2 MYLK CDK5 MYBBP1A WDR6 RPS15A POLR2A SNF8 AHCTF1 HNRNPU FTSJ3 ATAD3B TUBGCP2 SAP30BP NONO DEFA3 ZZEF1 EIF3E BRIX1 DAP3 PYGL CCT7 PSMD3 NUDC ERO1A EDC4 POLD3 PPIL1 RPL21 MYO1D PSMD4 H3-7 MCM4 TOMM20 NUP107 CERS2 TOMM22 AIFM1 CHD1L DHX29 TENM3 SLC25A1 GFPT1 XRCC6 SIK2 EIF3H SART1 PSMD2 RNPEP TSLIG3A TCOF1 KNL1 EEF1G BLTP3A SCAF11 RPL27 SPEN MRE11 IPO5 MT-CO2 RUVBL2 EIF3A CAPN2 CHORDC1 EIF4G2 VDAC2 NAP1L1 UTP20 PPP1CA HNRNPUL1 SRPRA MOB1A FXR2 SLC35B2 RRP1B YWHAZ MAP3K7 ACAT2 CWF19L1 ARF4 ZNF227 KIF21A POM121C ILK BRI3BP RBM15 ACTR2 CYB5B RPA1 NAMPT CARS2 HNRNPA0 NEDD1 SMARCA5 DROSHA PALLD ITPR3 BROX NAT10 LMAN2 KPLCE PLOD2 HSPG2 AHNAK HTATSF1 TPX2 RSL1D1 HIGD1A ERLIN1 NUDT19 SAR1A RDH11 MRPS30 EML4 VPS35 EMD ACSL3 PRC1 ARFGAP1 IPO7 RECQL NMD3 CTPS1 LARP1 UBA2 EIF2S1 FANCI CCT3 SEC24C TMEM43 LBR MTHFD1 RPL15 KHDRBS1 HACD3 MATR3 TIMM50 FHIP2A TNPO1 CDR2 ARHGDIA SERPINA1 CALM3 KYAT3 RPLP0 TOPBP1 RFC1 PGRMC2 ZNF384 PSAT1 PDCD10 RNMT MAP4 FAM162A ATG2B SNW1 COX4I1 UPF1 SCO1 ZYX CNOT1 MTA1 GAPDH PGM1 SETD1A PIGR ARHGAP12 PDLIM1 RBM25 ASNS RHOA DHX9 ATP2A2 CAPZA2 RPS13 UBAP2 RPL11 HSP90AB1 CAPN1 XPO5 CD63 CCDC47 NT5DC3 SLK AP2S1 ARPC3 ZBTB21 ZC3H14 CHAF1A CDK13 RPN1 DKC1 RPL10A KPNB1 TALDO1 PWP2 CNN3 RPS16 SNX5 ATP5PO PSMD11 ORM1 MYO1E EMC1 GTF2I CFDP1 ILKAP EXOC7 AAAS RAB14 ST13 HLCS THRAP3 NPEPPS CHAMP1 ADSS2 ZSWIM8 PPAN PRPF19 MKI67 CSNK1E COXFA4 SLC16A1 CDC23 ZGRF1 NOL6 XRN1 PRDX1 CCT6A RRM1 LDHA UQCRQ SEC61B CKMT1A LAS1L ING4 TNIK MCCC1 SRP54 PFKM VPS26A VCL TOX4 EXOSC3 PFKL ESYT1 GLUD1 ABCD3 AP3D1 NACA NMT1 DAD1 RPL38 PAICS MACROH2A2 OSBP ICE2 GPHRB CAMSAP1 DDX54 SEC23B AGTPBP1 NSF U2AF2 HSP90B1 DIS3 TRIM28 BICD2 NCAPD2 PRKAG1 LRBA FLNB EIF4A3 TRIP13 PSMC5 SLC1A5 EXOC4 ARFGAP2 ERC1 RPS26 PTBP1 REEP5 IRS4 MYH9 HSPA8 EEF1A2 PPP2CA GART ANP32B NARS1 COPB1 AP2A1 TIMM23 H4C1 ARPC4 SHROOM3 CTSD SMARCA1 STIP1 TMED9 MPG SLC25A11 XRCC5 CDC37 PSME1 CNN2 GNA13 CDK4 PEX5 SUB1 LARS1 BZW2 THOC2 BZW1 MACROH2A1 RDX CEBPZ GDI2 TBC1D15 TAF9B MRPS15 VTA1 TYMS NUCLEOLIN NUP93 TUFM ZGPAT PREP CBR1 ITPRID2 HCFC1 LRPPRC SNRNP200 NUP50 MTCH1 PRPF8 DARS1 DDX47 PSPC1 SSB BIRC6 PRDX3 NCBP1 GPATCH4 CCNT1 PARVA KPNA2 ECI1 RPL34 NOL11 MDC1 L3MBTL3 NDUFS3 PRPF6 TTF2 EIF4A2 RPS25 EIF3M TCP1 EFTUD2 CYCS GNA11 RPS29 TRIP11 VIM MARK2 EPRS1 SF3B6 ATP5PB PPP2R2A PHGDH ATP5MK SNRPD3 ZNF507 NCKAP1 CTNNBL1 COPS2 SUPT16H SLU7 HDAC1 IFT172 AP1M1 SNRPC PPM1A GOLT1B PFN1 UBN2 RAPGEF6 EBP NAA25 ZMYM4 PGK1 RIC8A NUP153 RAB13 SLC25A6 SEC24D UTP18 SFXN1 RPS6 SAMM50 HARS1 RARS1 SRP68 SMC2 HNRNPK GTPBP4 CKB ARPC2 ALDH7A1 CYC1 NUFIP2 ZNF644 RPL7L1 MLEC DPYSL5 COPS3 TAF7 RBM39 NUDCD1 ETFB FAM50A PES1 PPP5C EZR CCAR2 SERPINA3 CPNE3 EIF2B1 GPN1 CNOT12 CUL3 YTHDF2 RPS10 DCUN1D4 AP3B1 NOP56 TSR1 NDUFS7 EIF3K CCT4 MGST1 DDX56 ACIN1 NOP2 RAC1 RBBP7 ZNRF3 TKT METTL13 CSNK2A1 SPDL1 S100A8 CUL2 LUC7L3 ASS1 PUS1 DDX18 EIF3B CARS1 ATP1B1 ITIH4 FAM111B PSMA4 FXR1 MAVS DPM1 PRMT1 SEC22B VAPB SNX9 SLC25A33 C2CD2L PKN3 CLIC1 SRP14 ELOB DYNLL1 RPL8 POP1 SON RPL13 KPRP YARS2 CTTN WDHD1 UFL1 SPTBN1 HSDL2 RAB7A TTN SIGLEC5 HM13 RPL27A ATIC WDR3 PRPF40A TMEM33 NDUFS2 MAPK1 EHD4 SEC31A NOC3L IARS1 MSN KRI1 SLTM ANK2 IGF2BP1 NDC80 MDH2 ERCC6L SAFB ADNP PARP1 API5 APEX1 IL15RA U2SURP MMGT1 PSMD7 PPM1G ZC3H11A H1-3 GON4L VAMP3 LPIN2 EEF2 ILF3 BLVRA CDCA2 PRMT7 STT3A HSPD1 MTCH2 HEATR1 ACTR1A ATG13 FHL1 RPL23A UBE2O SPCS2 RRM2 EIF3D CORO1B APBB1 HAS1 ELAVL1 RCC2 BYSL RAB5A ZMPSTE24 RPN2 HNRNPM PGAM5 CCDC25 NFXL1 RBM17 DDX39B PSME3 EML1 PRDX2 POLDIP3 SPCS3 EFHD2 POLRMT TOP2B JPT1 PRKACA USP7 EIF2S3 GSTO1 ZFHX3 CKAP2 EIF3F LRG1 LIMD1 RACK1 MGST3 RSF1 MAD2L1 LTA4H SART3 PTPMT1 UNC45A FAM3C ATRX POLR1B IRAK1 BSG PTPA PPP2R1A LCP1 PEBP1 CHEK2 LRRC59 GOT2 PRPF38A FAM120A SMU1 ALDH18A1 GOT1 PPP1R9A RPGRIP1 FLOT2 SEC23A BRCA1 MCM3 PCMT1 CFAP20 ACO2 ABCF1 ABCF2 HLA-A UTP4 RAP1B RAB1A RNF213 OTUB1 RAB3GAP2 USP47 TBCB XRN2 DSC1 FRG1 RPS3A EIF4A1 SERPINA5 RAB5C HDLBP SUMO2 RTN4 PDS5B G6PD HSP90AA1 NUP205 ESF1 OBI1 IP6K1 FKBP8 CD2BP2 NUP210 SUPT5H PRKAR2A MMS19 TAMM41 NUDT21 TOP2A CC2D1A SND1 CNOT9 H2AZ2 NEK1 PSMD1 RPS11 PC PTGDS AGPAT3 MAPK3 INTS12 NSFL1C PRKAA1 MCM2 RPS5 MTHFD1L CROCC CRKL RPL18 NOP58 PIK3C3 PPP1R10 STMN1 DDOST HNRNPL UBE2N CORO1C SURF4 ANKFY1 CDK2 IPO4 MYO6 RPL28 WDR18 COPZ1 PDIA6 KIF20B TMEM205 TSN HUWE1 ADSL MRPL37 NUP214 UTP3 FUS ARF3 SF3B2 PSMG2 RCC1 AGL KCTD12 EPHX1 TBL3 ZFP1 ACOT7 RPL12 AHCYL1 CANX TMX2 TPI1 RBM14 SUMO1 RAB35 AHCY STAT3 CBS TRAP1 DNAJC19 ARHGEF2 BTF3 GTSE1 FMR1 HNRNPR BTF3L4 NBAS TSFM SMAP1 APRT RPRD2 UBLCP1 PUM3 CTNNA1 PICALM VPS51 HAUS6 SCAMP3 RBM10 CACYBP RANGAP1 AQR PLCG1 CNOT3 TMEM38B TRIP12 ATP11C RPL10 LMAN1 AKAP1 EMSY COIL KMT2C GLO1 SET GATAD2B ARFGAP3 PFKP KIF23 NCAPH GLCE USP14 PPIB PCBP1 OCRL MRTO4 SNRPD1 CLINT1 CADPS2 SKA3 CLUH DDHD1 ANXA7 TNRC6A PNP HEATR5B CFAP91 EBNA1BP2 FDFT1 EMC3 CHERP GPKOW DVL3 EIF2AK2 CHMP4B MRPS11 RO60 EMG1 RBM27 RPS8 FDPS RPS27L SMC3 PGD RHEB RPS2 ATP6V1A CLIC4 KRT18 SF3A1 STX7 RPF2 SALL2 PAK4 HNRNPA2B1 GNAS PGM3 SLC3A2 SHMT2 ATAD1 CAP1 WARS1 BAZ1B ACTBL2 MAT2A RPL22 GLS MED1 CD2AP ELMOD2 PRIM1 ORC2 RPS3 IFIT5 SLC38A2 PSMD8 PPP2R5D DNM2 SUGP2 PSMD6 CYFIP1 THOC5 IRS2 BCAP31 SLC25A13 FARSB ACACA DDRGK1 HSPA4 NCAPG DDX21 PSMC1 DNM1L SEC24A ZNF207 OAT ACTR3 XPO7 ANKRD26 CDC42 DDX43 CCT5 PLS3 AKR1B1 NR3C1 TXNL1 BRAF NKRF HSD17B12 ATP5MF SSRP1 ATP1B3 CPNE1 LONP1 RPL30 HK1 LIG3 RPS17 KMT2A ANPEP MYH14 MAGOHB RAB21 FASN ACAD9 GPI EMC2 DIMT1 MPC2 NSUN4 MYBL2 ARPC1B ANKRD50 KIFBP CHD8 LIN54 VEZT G3BP1 SORD CUL4A RPS27 EXOSC10 XIRP2 PTPN1 RPL9 PIH1D1 NUP88 CDC73 DYNC1H1 KIF5B MSH6 WDR75 SEC63 CCDC22 UBE2M RPAP3 SMC4 EEF1B2 SLC25A19 PGM2 PSMB5 EIF2A RPS4X YARS1 DYNC1LI1 SNX1 IFT74 COX6C RPS24 EFCAB6 AZGP1 CDC42BPA TRIM24 SF3B1 RPL19 DNAJC11 SRPK1 ANXA5 RPL13A PSMD13 PSMA3 TECR CRYBG3 POLA1 DDX39A NSDHL GCN1 YTHDF3 JUN GTF3C5 CMBL TARS1 NXF1 SENP6 HNRNPF HNRNPA1 MORC3 NOL9 GINS1 NASP TARS2 PRRC2B DHCR7 RBBP4 MTX2 AMBP ALDOA LANCL1 NARF WDR70 KDSR STX12 SNRPE PPP1R18 PDLIM5 KDM5C SAFB2 KHSRP RALY HDAC2 TAB2 VAT1 HAT1 YES1 UBFD1 TPD52L2 STRN TMX1 PRKDC ATP5MG CSTF2T LDHB PSMA1 INCENP H1-4 JAGN1 MTA2 CKAP4 VDAC1 DDX42 RPL18A CHD2 SF1 SERBP1 ELAC2 RRP12 RPL7 ILF2 TEX10 BPTF EEF1E1 STAU1 MRPL22 RAB2A MCM7 RPS6KA3 NDUFA9 YWHAE PSMD12 VARS1 PKM MAP1B TMPO TIPRL ACTN4 GPATCH1 POLR2B FARSA MAP7D3 RANBP2 BCR TP53BP1 MDH1 DVL1 PFAS PCCA YTHDC2 RPL29 BLMH TXNRD1 TUBB RAB18 CISD2 COG2 PDS5A SYNCRIP PSMB2 PSMG1 RAB10 CNDP2 AP2M1 FEN1 NELFB TLN1 SLC25A5 SLC25A4 EPB41 ZNF622 UQCRC2 ACOT9 STAU2 PSMB1 NUP98 AFG2A CSTF3 PIAS2 VPS25 CLTC USP36 CAD MAPRE1 PLEC DCXR RPSA RPL5 RTN3 ETF1 PRRC2C OLA1 PHB2 CKAP5 FBL VDAC3 RPS23 NIP7 MDN1 ATP5F1A WASHC5 TMEM63A PDCD11 TARDBP SRPRB NAA50 CCT8 TWF2 TP53 SLFN11 ATAD3A DDX17 ZFR DRG2 AP1G1 TOP1 RER1 GTF3C1 PRDX6 EIF4G3 FAF2 SDHB ORC3 ATP1A1 SERPINH1 RBP4 ALDH3A2 PDIA4 PCBP2 PDK1 NAA15 HNRNPC SCAF4 NIFK AARS1 IK GNAI3 GHITM KIF11 PDCD5 MCM6 MRPL45 VCP SF3B3 NME3 LTN1 UBA1 CISD1 DNMT1 USP39 CAPNS1 ARHGEF16 FLNA MYCBP2 STRN4 JUP WDR36 IQUB IMMT PRPS1 DNTTIP2 ARCN1 DEK TWF1 NOTCH2 MTREX KIAA1671 HSPA1A DNAJB1 NR2F2 NCOR1 TFRC TMED10 YWHAB PCNP SSR4 RPL4 WAPL HSPBP1 KNOP1 DHX15 LIMA1 AIMP2 GALNT2 DPP3 HSPH1 EIF2S2 ATP5F1B CGN COPG2 EIF3G CSE1L SLC25A3 RIF1 RPL37A SRBD1 IQGAP1 RPA2 PREX1 TOMM40 PITPNB RPL24 CDK5RAP1 LARP7 CCNB2 DHX16 XPO1 TIMM44 PSMC2 PRPSAP2 EIF5A DRG1

Column: mmc4.xlsx-SAINT_NT_Analysis_SLD5_vs_GFP-HEK293FT_Control_selection; mmc4.xlsx-SAINT_NT_Analysis_SLD5_vs_NLS-HEK293FT_Control_selection
Genes (107): DVL3 ARFGAP2 SERBP1 GINS4 RBM27 NAT10 TXNL1 CLINT1 MTA1 RANBP1 SERPINA1 AHCTF1 NELFA NUP153 POLA1 AGT HDLBP ZC3HAV1 CTTN RPL7L1 WDHD1 SRP54 NUP50 AMBP RBSN CGN RSL1D1 MAP1B MDC1 DIS3 FXR2 WAPL HCFC1 PCM1 TOPBP1 PRKAR2A B2M VIM TCOF1 ZFP1 FXR1 TP53 NUP214 STMN1 SERPINA3 PSPC1 RUVBL2 CCNT1 DBNL NACA NONO NUCLEOLIN BTF3 NEDD1 TJP1 EBNA1BP2 MAP4 UBAP2L AHNAK PALLD DRG1 MRE11 FHL1 SMCHD1 NOP56 CKAP5 DVL2 MKI67 ADNP DNAJB1 NASP NOP2 CCT5 TPD52L2 WASHC5 ATXN2L LARP1 HAUS6 PSMC1 TAF9 APBB1 RIF1 RANBP2 PRRC2C VPS51 MYBBP1A SIK2 PSMD4 ELOB RBP4 GTF3C5 SF3B2 STAU1 U2SURP SNW1 NOP58 DHX29 CD2AP OBI1 SF3B1 GNL2 DVL1 EEF1B2 SPART SKA3 PCNP AGTPBP1

Column: mmc4.xlsx-PROSTAR_SLD5_HU_filter_Log2FC-Protein_Name
Genes (1438): MMGT1 SERPINH1 CALML5 EPB41L3 RICTOR AGT PRMT5 CARS2 VTA1 RTN3 DIS3 PEBP1 KIF11 PRDX3 RBM27 PREP PFKM UNC45A FLOT2 KIF5B TAF9B CDK2 CHUK TAGLN2 RAB7A HPRT1 USP7 FXR2 PSMA1 ZFP1 FABP5 VPS26A NOC3L BCR IMMT DERA DDX47 SLC25A5 ACACA FANCI PRMT7 SRP54 SWAP70 EXOC3 TOP3A NCAPH HNRNPUL1 RBM42 CHAF1A CCNB2 BLVRA VIM PPP2R2A RPS26 RNPEP PARP1 DDX21 SRBD1 ACSL3 PICALM DDX18 RPSA FAM120A VDAC1 TOMM22 CKMT1A COPG2 SLU7 DSC1 EIF3M DAD1 ARCN1 DVL3 DDX39B G3BP1 ALDOA PRDX2 DIMT1 DHX16 ATRX ZNF207 PRIM1 VPS35 RANBP2 MOB1A SAMM50 RAB5C NUCLEOLIN AGL ZNF148 NUP50 SAFB SLC25A4 GOT2 RBM6 RPL11 SFXN1 TMEM38B KYAT3 DCXR KRI1 TCERG1 KDM6A PPP1CC NOL6 EXOSC10 RBBP7 LRRC59 PRPF19 MCM4 SRP14 STEEP1 CMAS HUWE1 DCUN1D5 RPL14 KATNAL2 MAP7D3 ACAT2 TJP1 DST TOPBP1 API5 CHORDC1 NSF GINS1 HAUS6 MYH14 ALDH18A1 TMX2 SMCHD1 AHCY CCT4 ADD1 OTUB1 ERCC5 PSIP1 AP3S1 GNAS ADISSP PUF60 AARS1 BTF3 SUB1 TPD52L2 KIFBP PDCD4 DVL1 COG2 LRP2 GMPR2 ADH5 ZFR RACGAP1 TIPRL MCM2 GTF3C1 TALDO1 WARS1 DHX15 ERCC6 CHERP LCLAT1 GPKOW NUP210 DEFA3 ME2 IPO4 PIAS2 PREX1 SAFB2 RPL10A DPY19L1 NPEPPS PHKA1 UBLCP1 PRRC2C STAU2 ACOT9 ZC3HAV1 RPS15A FBLL1 ESF1 LIN54 FEN1 FLII SLK HSP90B1 NOL9 COLGALT1 RAB35 SNRPD1 ATXN2L CUL4A RO60 PRKAR2A RPL24 EIF2AK2 WDR75 RACK1 TKT SUGT1 S100A9 NUP93 RPL22 SSB POLR2A SERBP1 IK HNRNPA1 COX4I1 ANKFY1 ACLY NAA50 SMC4 FLNA PPIL1 ENO1 UBE2N CDC23 PPP1CA UTP20 TOP1 RNASEH2B ETF1 SSR4 LRRC40 ARID4A PPP2CA EML4 NFXL1 HADH PRPF40A AKAP1 CCDC22 MAGT1 RPL7 NNT PC EIF3A PCYOX1 RAB14 EEF1A1 TBCB ASS1 ARPC2 SUMO2 TOMM40 OSGEP ZC3H11A BRI3BP RPS6 PWP2 VAT1 TMED9 DNM1L EXOSC3 IPO5 HSPA4 RPL34 WIZ IFRD2 CUL5 SAP30BP EIF5B SLC25A3 RBP4 DRG2 PDCD11 KNOP1 PTPN14 CCDC154 TMEM43 THOC2 SNRPA1 LARS1 DDX56 RECQL CSDE1 SYNCRIP YWHAQ CHAMP1 DHX29 KPLCE POLDIP3 GTF3C5 STMN1 FRG1 FDFT1 IARS1 RPL28 EDC4 PPP4R3A FARSA EBP COPS3 RCC2 RFC1 KDM3B TUBGCP3 EIF5A HSP90AB1 MRPS15 LIMA1 FAM3C NUP153 PUS7 NAE1 CAD MEPCE RPS2 COPB2 RBM4 PIK3C3 PTPA TLE3 SRCAP SMAP1 PRKG1 NUP205 MDH1 SLFN11 POLD3 VPS25 DDX43 STX7 LDHB EIF4A2 UBE2M HLA-A INTS12 MAPK1 CCT6A GART RPL29 RPL21 EIF3H PRC1 PGM3 APBB1 GTSE1 WDR6 ARID1A MTCH2 RPA2 NR2F2 HSPA8 CLINT1 SNRPD3 ILF2 APOO MATR3 PDIA6 DSP BLMH CUL3 ATP5MF UPF3B IPO8 ILF3 MPDU1 OLA1 ACTR1B YARS1 UBAP2 PSMA7 KPRP SPCS3 NCOR2 CKAP5 HP1BP3 B2M SORD ARHGAP6 SMU1 SURF4 KIAA1671 CTPS1 RNMT SEC61B FLOT1 AGPAT1 ADNP L3MBTL3 COPS2 KNL1 PAPOLA SF3A3 NAA35 RPS16 ARFGAP1 PYGB ANXA7 CCNB1 RPL13 TCP1 RHEB EIF3K KTN1 UQCC1 RPS9 PRPF6 GPN1 NARS1 ZBTB21 IQGAP1 PRAF2 RPA1 MIF DEK GLO1 RPS10 TRIM25 EPHX1 OAT CSE1L HIGD1A SNRPE AGPAT3 EEF2 FIP1L1 GLCE CPNE3 PPP1CB PRRC2B GHITM SERPINA1 ACAD9 LARP1 ILKAP TLN1 UTP18 ZNF512 DNTTIP2 AP3B1 CAMK2G PHB2 PTPMT1 NCOR1 PRPS1 KPNA2 YWHAB DSG1 FBL MTA2 RBMX TARS1 MTMR2 RPS20 TARDBP GSK3A ST13 NLE1 ATP5PB UBFD1 PSMB3 CDK4 RPL10 VRK1 RCC1 MDH2 TARS2 RRAGA CBS H2AZ2 LDHA AP1M1 OBI1 CSTF2T YARS2 PSMD8 CNOT1 ACIN1 NSDHL ZNF507 SGO2 TAF9 NOL10 MSH6 AP2A1 UBAP2L TRMT6 CUL4B RBBP6 PITPNB EEF1E1 UAP1 ESYT1 BPTF CHD8 PSMB2 G6PD VAPB SERPINA3 ATP1A1 ABCF2 RALY NUP107 CLIC1 NOP14 GALNT2 SRPRA EEF1B2 NSUN2 CUL1 DHX9 CBR1 RAD50 COPZ1 JUN PGRMC2 EIF2S2 AHCTF1 DDX23 EIF2A STAT3 EHD4 ATP1B1 PIGR DDX39A TFRC ATP2A2 VARS1 HSP90AA1 ACTR2 ACOT7 CNDP2 EXOSC9 PYGL UBR7 HAT1 SLC38A2 GATAD2B ADAR PSMC1 MYO1D CDK5RAP1 AIFM1 ELP1 FHL1 HNRNPR RPS23 PRR14L CTSD SLC25A19 MTREX METTL1 CHMP4B BICD2 PES1 RAPGEF6 ACTR1A PFKL HSPH1 CTNNA1 SEC23A DBNL RIC8A CWF19L2 ADPGK NSUN4 MRTO4 MYO19 SYNGAP1 CWF19L1 PDCD5 ITPR3 UPF1 CKB PIK3C2A PDIA4 UBA1 PPM1A CISD1 MCM7 GPATCH1 DDOST SDHA ELOC DNAJC19 CDC73 SF3B1 SLC1A5 ISOC1 DNAJB1 FOXP4 GAPVD1 TNRC6B MYBL2 USP9X LRRC41 DDX42 MTHFD1L TPI1 EIF4A3 PPP5C PDS5A VCP ZC3H18 MT-CO2 SON MED1 IFT74 ADSS2 AP2S1 SART1 YWHAZ GTF2A1 TFAM PSMB1 NUP98 MYH10 ACO2 LEMD3 KCTD12 EEF1A2 STX12 SEC22B ATL2 SRPK1 RPLP0 VPS16 SLC25A11 SLC25A33 ARF5 UROD ARNT JUP CMYA5 MYLK PHB1 YTHDC2 ACTR3 AQR DICER1 SCAMP3 ALG8 TWF1 NAP1L1 DARS1 ATP5MF-PTCD1 PTPN1 GTF2I EMD LAMP1 BCAP31 NAA15 SFXN4 KRT18 SPTBN1 TMX1 IGF2BP1 EIF2B1 TOP2A CAND1 TUBGCP2 DDRGK1 RPS5 PALLD ELOB DDX5 TBC1D15 CUL2 XIRP2 GANAB SLC12A2 RPS27 SNW1 FKBP4 RBSN PCBP1 SEC11A MCM3 RUVBL1 SIGLEC5 SKA3 TMED10 PDCD10 NOL11 PRPSAP2 USP14 LARP7 ARHGEF16 PRCC EXOC4 YWHAE RNF168 RSL1D1 HDAC1 SRPRB NACA ATR SLTM DVL2 ATP5F1A KAT6A ANKRD11 CSNK2A2 POLR1B PSMD3 SLC25A13 SHMT2 TEX10 CYRIB RAB10 GPHRB EPB41L2 PRPSAP1 NELFA ATP1B3 UBA2 TECR WASHC5 PSPC1 RPL37A ARPC3 RBM10 SGPL1 PGM1 PSME1 NMT1 PPIA ZNF644 RESF1 MAP1S TCOF1 KARS1 ZNF318 TRAPPC5 COPB1 SNX9 TUBB RPS29 GON4L LMAN2 KIF1A SUPT5H MPG ATP5MK NAMPT AKR1A1 USP39 RTRAF SNF8 ARL8A WWC2 BSG ATP5PO POLRMT VDAC2 GNAI3 HCFC1 PSMD12 MDN1 GPI NEDD1 CD2BP2 STAT1 APEX1 TOMM20 REEP5 GSTM3 COX6C PSME2 SNX2 STAU1 EIF4G2 RPL27A RPL6 WDHD1 ZGRF1 THAP4 LTA4H SCAF4 CLIC4 NUDT19 ATAD2 CDC37 PUS7L CFAP91 MTCH1 MACROH2A1 COPS5 CAMSAP1 CANX MSN RPS25 ATP13A1 ERLIN2 HELZ SF3B2 RAB21 NUP133 GTPBP4 GPATCH4 PCM1 SIK2 SPTAN1 RRM1 TMEM97 AMBP CC2D1A PTPN11 ATAD3B MCM6 RPL18 ARFGAP2 RAB5A TRRAP TAMM41 TM9SF3 SLC3A2 GAPDH NIPSNAP1 FMR1 CCAR2 VPS51 XRN2 NANP SMARCE1 CHEK2 ISYNA1 RBM15 ITPR2 TRAP1 RRP1 EIF3L CNN2 CPSF1 SMARCA2 BTF3L4 ELAVL1 DRG1 PSMC5 POLD1 YEATS2 RPL9 TMEM63A PSMA6 SLC25A1 ARHGEF2 RFC3 FKBP8 RPL4 TAF15 TYMS SUMO1 WDR46 TIMM44 AP1G1 SMC2 WDCP GSTK1 NDUFS3 POP1 ATP6V1A RPL27 USP11 SART3 VDAC3 C16orf78 LMNB1 LRBA ZMPSTE24 RAB13 NCLN NUP214 SNRPB CISD2 IRS4 TIMM50 GLUD1 PSMA4 AFDN RRP12 RER1 DNMT1 HARS1 HMGB1 ARFGAP3 CDC42 UTP3 RPL30 H3-7 DYNC1LI1 FAM111B CPNE1 RPL17 TPX2 HNRNPA0 PAFAH1B1 ERCC6L KDELR2 GOSR1 RPL13A RFC5 TSN PITPNA AGPS BAZ1B IPO11 RBM14 HSPBP1 RAB8A THRAP3 SRP68 HSPG2 HSD17B12 PCNP PSMD2 HNRNPF PRKAA1 GFPT1 ERO1A RDX RRP1B RPS8 GCFC2 XRN1 BRCA1 PLD3 UQCRQ MRPL37 HNRNPL PABPC1 H1-2 LANCL1 NCAPD2 NIP7 LYZ UTP4 LUC7L3 UTP14A RPL7L1 PSAT1 PIP MYO1E GNL2 PRMT1 NUDT21 RAPGEF2 NCBP1 DDX24 SENP6 PKN3 MCM5 KHSRP PHGDH CDK5 S100A8 SET SNX5 DKC1 KMT2C SHROOM3 STIP1 DNM2 EMSY VAPA SF1 RANGAP1 XPO1 RARS1 DCD RIF1 CMSS1 AHSA1 RBM25 DDX6 TOX4 PPAN CFDP1 ACTN4 ATAD3A COPA NDUFA9 CEBPZ RAB6A XPO7 COPS7A PPM1G SLC25A12 HSPA1A MAP1B PSMD7 FARP1 MTA1 SF3B6 AGAP3 MAT2A HBS1L MTDH NAA25 CEP170 TRPS1 RAB2A GINS4 HNRNPA2B1 WDR36 RRM2 FXR1 CSTF3 RPS4X ALDH3A2 BCLAF1 XRCC5 SEC16A RPL18A UHRF1 TXNRD1 MYBBP1A SFPQ FARSB ADSL RPS3 PDCL3 CLTC CFAP20 PRPF8 HNRNPM XRCC6 PSME4 PSMD13 ECPAS SNRPC H1-4 NUDC MAP2K1 ATP5MG MAPRE1 NOP2 RBM17 ORC2 NCAPG CCT7 TIMM23 SEC23B HM13 RPF2 RPS13 GNA13 CAPN1 PPP2R1A HNRNPU CCNT1 SEPTIN7 HSD17B4 TMEM33 RPL8 GDI2 EMG1 NR3C1 MACROH2A2 ASNS DHX30 TRIR DDX27 CYC1 MRPL38 CYCS PLCG1 BRIX1 MARCHF5 DPP3 EIF3F CDK1 RBBP4 TXNL1 EIF4A1 MYH9 RAD54L PTBP1 CAPZA2 PPP2R5D MDC1 GOT1 UQCRC2 DIDO1 CHD2 A2M PKM TRIM28 LCP1 CSK HLCS TP53 PARD3 PLS3 ANKHD1 POLR2B HEATR1 KDSR STRBP UBR4 DYNC1H1 RPL19 DDHD1 CORO1C GSTO1 STK26 MRPS11 CYB5B TMPO PHF3 PGM2 CNN3 XPO5 SALL2 GNA11 ABCE1 PPP1R10 ABCF1 CGN MKI67 TBL3 VCL CACYBP RPL7A AKR1B1 PSMD4 HK2 PCMT1 PGAM1 FAM50A PDCD6 EIF3B DCUN1D4 RPS27L BZW2 LRIF1 PSMC2 PCCA LYAR EMC2 FASTKD2 HTATSF1 BYSL PRDX1 SAR1A STRN CD2AP PSAP CDIPT TNPO1 ATIC KMT2A UBN2 RBM39 IRAK1 SEC61A1 LRRIQ1 ZNF622 DCDC1 PDLIM1 ATAD1 TWF2 PSMG1 PSMD1 NOL4 SDHB HDLBP RPL3 RPL5 ARHGDIA CMBL CDC42BPA EZR TRIM33 NIFK HK1 PRKACA MARK2 RAB3GAP2 DDX51 SF3A1 SPART MLEC RAC1 CAPN2 IPO9 PSME3 ANP32B POLA1 AIMP2 SFXN3 U2AF2 MGST1 EIF2S1 PRRC2A TMEM205 RDH11 COPS4 TUFM CCT2 LRPPRC SMARCA4 RPS11 NDUFS7 MRPL45 AHNAK PRKAG1 ARF4 TSFM TSR1 CYB5R3 HSPA4L EMC1 HSPD1 SLC25A6 PA2G4 OSBP NOP58 KHDRBS1 STK38L COXFA4 TP53BP1 CKAP2 PFKP CNOT12 GCN1 UTRN PSMD11 LBR PPIB FASN TBL2 RAB18 PGD APMAP NDUFS2 ABCD3 RPS19 SMC3 MCCC1 FUS NELFB CHID1 DARS2 CCDC47 MTX2 ARAF CCT5 JAGN1 RPN1 SCAF11 PUS1 CDCA2 FAM162A RHOA MRE11 PSMD6 RPS24 PNP NXF1 NUP155 MAP4K4 CCT8 MMS19 CYFIP1 FARP2 NCKAP1 CNOT9 DDX54 CNOT10 EIF3E CHD1L MAVS ATG2B KIF20B CDR2 ZMYM4 ALDH7A1 SEC63 TTF2 H1-3 SEC24A WAPL NKRF EIF3G MYO6 NUFIP2 CRKL IARS2 CLUH CDK13 SEC31A TTLL12 RPL38 ATP5F1B PAFAH1B3 CTBP2 TOP2B PISD PUM3 EBNA1BP2 EIF3D DPM1 SEPTIN9 NSFL1C YTHDF3 TBP BROX NME1-NME2 TRIP13 KIF23 PGAM5 NPM1 YKT6 MAP4 AZGP1 MAD2L1 NAT10 SUGP2 MOGS RAB1A ELMO2 H4C1 NOP56 AMPD2 LMAN1 EMC3 NONO MCMBP SPCS2 STT3A EEF1G GEMIN5 EIF4G1 ELMOD2 FDPS PRKDC SND1 RANBP1 CHD4 CTTN HNRNPC PRDX6 KPNB1 BOD1L1 PSMG2 IBTK TRIP12 CAPNS1 MGST3 SUPT16H CSNK1E MMUT ARPC4 ANXA2 HNRNPA3 YTHDF2 ARF3 DYNLL1 CTNNBL1 HNRNPK AGTPBP1 SSRP1 ZC3H14 RLF JPT1 PFAS WDR70 PAICS RAB1B FTSJ3 CDC27 U2SURP HDAC2 HSPA9 RPL23A MACF1 TMEM165 CAP1 CALM2 EPRS1 TSHZ3 EFTUD2 AP3D1 RPAP3 PAK4 RSF1 SCO1 RAN AAAS BCCIP TPP2 SEC24C DDX17 CCDC25 PCNA PTBP2 SNRNP200 COIL LIG3 LIMD1 WDR18 LAS1L MPC2 RPRD2 ECI1 IFIT5 ETFB APRT EIF3C GRK6 PGK1 PFN1 EIF2S3 ARL1 SF3B3 NME3 DHCR7 FLNB ANXA5 PIP4K2C ZNF384 SETD1A SLC16A1 ORC3 IPO7 TNRC6A RPL15 UFL1 SERPINA5 TTC39A MGA TENM3 CKAP4 BZW1 RUVBL2 SMARCA5 HACD3 MTHFD1 RPL12 PSMB5 NASP RPN2 NOC2L

Column: mmc4.xlsx-PROSTAR_SLD5_HU_Outlier_list-Protein_Name
Genes (17): UROD APRT PCYOX1 MYO19 DSC1 DDX43 SERPINA5 MTMR2 DEFA3 PAFAH1B3 PTPN14 RAD54L C16orf78 SLC25A33 DICER1 PCNA UPF1

Column: mmc5.xlsx-SAINT_NT_CDC45_vs_HEK293-Prey; mmc5.xlsx-SAINT_NT_Analysis_CDC45_vs_NLS-Prey; mmc5.xlsx-SAINT_CDC45_NT_Results_interact-Prey
Genes (451): LSM4 EEF1A2 CCT4 NSFL1C HSPA1A ZMPSTE24 RHEB ENO1 TPI1 ELOB UBA1 YWHAE TTN ATP1B3 PSMB2 EBP DSG1 IPO5 RSL1D1 CYB5B HNRNPR AFDN YWHAQ DDX3X IPO7 CMYA5 API5 CCT7 TALDO1 CHORDC1 HSPA8 PPP2CA SRP14 NUDC PIH1D1 PPP2R2A CDC42BPA EIF3E RANGAP1 VIM RPS19 PFKL MKI67 HSP90AA1 AHSA1 PREX1 TP53 SHMT2 NME1-NME2 WASHC5 EIF3L RPS25 SLC25A5 MCM3 RAB1A IPO9 PLD3 RAB5C SSR4 POLR3D EEF1A1 RPS16 FABP3 H4C1 HPRT1 NMD3 ACTN4 CDK1 ST13 LSS ANO5 EPHX1 FBLL1 DDX5 CAPZA2 SRPRA SUGT1 U2AF2 LBR FDPS DNAJB1 RPL8 ACLY DAD1 TRIM28 PPWD1 AMBP CASP3 KPNA2 RBM27 SNRPE GANAB COX4I1 ARPC3 DVL2 BCLAF1 RPSA VPS26A PSMA7 RUVBL2 VCP DSP ADH5 STUB1 S100A8 TANGO6 DHX15 NAE1 SRBD1 SRSF11 SUB1 HSP90AB1 PDCD6 TMPO DDX39B RPL38 DHX38 SLC25A3 SLC25A13 NARS1 PPIA RPL35 AGAP3 TARS1 PCNP RPL24 PPIB FEN1 RUVBL1 HNRNPC RPL14 EIF3C ACACA RPS24 GPI KPRP RPL13A RBM39 TRIP13 MUC16 RPL19 PSMB1 SMC1A EIF3M CROCC PLEKHG5 NACA FBL AP1M1 GTPBP1 HCFC1 PFKP PC BSG DVL1 RPS3 PGD ATP5PB RANBP1 PTBP1 DDX18 DENND5B YWHAZ PRDX6 MYH9 RAB2A IGF2BP1 PCBP1 RPL13 TAGLN2 HBA1 RPL27 TUFM HAT1 PSME3IP1 MRTO4 ILF3 ECI1 AHCY PFN1 HNRNPU DDX21 GPHRB PLS3 CLTC NDUFB9 EIF4A1 SF3B3 RPS27 SRP54 RPAP3 LRRC59 TMEM63A EIF3D CISD2 ATP5F1A CTTN NOP56 HSPD1 VDAC3 PSMD2 APMAP TAOK1 RPLP0 PSMD8 VDAC1 LARS1 SURF4 TCP1 PAICS RPS20 EIF5A IDH1 ATP1A1 TUBB EEF1G RPL5 LEMD2 RPL7 XIRP2 RPL26 GPD2 EIF3A RPN2 SNRPD3 CHD7 MCCC1 EPRS1 LAMA1 DMD QRICH1 RPL6 RPS8 CACYBP RPL29 PGAM5 NSUN4 H1-2 STAT5B ARF3 CCT2 DDHD1 GNA13 EIF4A3 ANXA2 RPL18 XRCC5 RPL11 SF3B2 EIF3B RPL18A DDX43 HNRNPA1 PRMT1 FASN RPL7A ABCE1 DYNC1H1 MAT2A TMCO1 RPS23 MTHFD1 SNRNP200 RPS14 VARS1 ATP5F1B PRRC2C RPL17 RPS9 PSAP CCDC22 HDLBP SHROOM3 SMARCA2 EIF4G1 PSMD3 BCR JUP RPS15A NCSTN NOP58 SYNCRIP EIF2S3 MACROH2A1 GAPDH VPS35 XRCC6 HACD3 OBI1 LDHA RACK1 MDH1 RPL27A RAB7A IFIT5 RRM2 LDHB RAC1 DHX9 ADSS2 EIF2B1 PRKDC MSN CDC37 GYS1 DVL3 RCC2 PPP1CA HNRNPF CCT5 CPNE3 RAB6A RPS2 BTN1A1 EPB41L3 DDX39A RPL10A RPN1 PRDX1 LPL H1-4 PSMD6 EIF3K TKT PRPF8 SLC25A11 CBX1 RPA1 CSE1L FLII CCAR2 SFXN1 SLC25A6 RAB1B GART CHD6 ILF2 SUPT16H TIMM44 ACTR2 CDK11B PRPS1 APBB1 ARHGAP6 CANX SAR1A PSMC2 UBA2 EEF2 SALL2 DEK EVC2 BCAP31 EIF4A2 NONO H2AZ2 NPEPPS HLCS RPL23A PSMD1 LRIF1 NUCLEOLIN CDC45 PRMT5 RPL15 RAN XPO1 TRAP1 PHF3 SNRPB CKB TXNL1 GNAS SCAMP3 VPS13D CCDC154 DDOST YARS2 RPL21 PGK1 CAND1 PSMD13 INTS12 NEDD4L COPS3 SFXN4 UBAP2L HNRNPM RPS5 RARS1 ARGLU1 STMN1 TCOF1 RPL22 FANCI PRPF4 FTO WDHD1 STIP1 FLNA PSAT1 ALDOA SSB ATP5MG NPM1 SYNGAP1 PHB2 ATXN2 KPNB1 HNRNPA2B1 YARS1 VDAC2 RPS26 RPL30 COL27A1 LCP1 NOP2 RPS6 VAPA AIMP2 PGAM1 GOT2 GDI2 HNRNPAB DCXR RPS4X MIF LUC7L3 CCT6A RPS10 XDH ERCC6 TAF9 ANXA5 RPL28 PKM ARF4 DARS1 DDX6 ZGRF1 PCCA RPL12 ATP5MK PHGDH CCT8 PARP1 RPL37A RPL4 IRS4 ASNS CPSF1

Column: mmc5.xlsx-SAINT_NT_CDC45_vs_HEK293-PreyGene; mmc5.xlsx-SAINT_NT_Analysis_CDC45_vs_NLS-PreyGene; mmc5.xlsx-SAINT_CDC45_NT_Results_interact-PreyGene
Genes (451): H2AZ2 PSAP SNRPE SUGT1 ASNS RPL27A DYNC1H1 RPL6 CCAR2 CPSF1 ARF4 NACA RPS6 NCSTN HAT1 SALL2 ZGRF1 SURF4 PRMT1 RPA1 CHD7 COL27A1 EIF4A3 MIF HNRNPU RPL12 RPAP3 TMEM63A CBX1 CDC45 HNRNPA1 HNRNPR APBB1 MTHFD1 RANGAP1 PCCA HNRNPAB SHMT2 DDX43 ILF2 ATP5F1A XIRP2 DCXR CDC37 RPL7 PSMD2 CROCC EEF1A2 ATP5MG BCLAF1 ATP5MK AP1M1 RPS3 EIF3L U2AF2 HNRNPA2B1 RPL4 FASN CCDC154 RAB7A AHSA1 HBA1 CACYBP RPS15A RHEB NSFL1C FLNA GYS1 SF3B3 CYB5B BSG ATP5PB RPL8 UBAP2L PSMD8 ERCC6 LUC7L3 HSPD1 ILF3 PRKDC VAPA XRCC5 STUB1 SRSF11 RPS2 API5 SLC25A13 MKI67 PPP1CA RPL29 EIF3K JUP MACROH2A1 MYH9 RPL30 EIF3D VIM RRM2 PPIA TAGLN2 RUVBL1 SHROOM3 PLEKHG5 RPL10A ATP1A1 RPL26 MAT2A EEF2 RAB5C CCT4 PRRC2C PSAT1 SSR4 PHB2 IPO7 FBL DVL2 YARS2 LCP1 SYNGAP1 ANXA2 PGAM1 ABCE1 FABP3 SAR1A RPL24 YWHAE EIF3A PFKL TANGO6 H4C1 SMC1A LSM4 PGD NPEPPS RPS10 PPWD1 DDX39A COX4I1 SRPRA CANX KPRP PKM TRIP13 EIF5A PTBP1 RPL7A ZMPSTE24 VPS35 SRP14 NOP56 EPB41L3 BCAP31 CTTN ANO5 ACACA VDAC3 NMD3 PRMT5 PSMD13 POLR3D MUC16 XRCC6 BTN1A1 LBR SUB1 FLII GART DDOST DDX6 SFXN1 SLC25A3 YWHAZ QRICH1 RPL38 CCT2 GDI2 RPL15 PLS3 KPNA2 SFXN4 CLTC DDHD1 VDAC2 EVC2 EIF4A1 HLCS NAE1 PSMD1 PPIB H1-2 EIF3B NOP58 RPS25 NSUN4 SMARCA2 IDH1 SLC25A6 RPL17 RPL28 LARS1 ARF3 TTN TCP1 TUBB DMD EIF4G1 EIF2B1 RPS16 PSMA7 EBP GTPBP1 RPL27 RPS26 SCAMP3 HDLBP SUPT16H NPM1 DDX3X PGK1 SYNCRIP RAC1 DNAJB1 ACTN4 MCM3 GPD2 DVL3 VPS26A EIF4A2 CDK11B LAMA1 CCDC22 RPL13A ATXN2 IGF2BP1 IPO5 RBM39 RAN TAOK1 WASHC5 HSP90AA1 RARS1 SRP54 TCOF1 SNRPB APMAP LSS RAB1B FTO TARS1 FEN1 RPS20 SLC25A5 UBA2 FBLL1 RPL22 DENND5B H1-4 RPL23A HSPA1A RAB2A GPI PLD3 GAPDH UBA1 LPL WDHD1 ELOB CDC42BPA HSP90AB1 HNRNPM PPP2R2A IRS4 SF3B2 HPRT1 PGAM5 IFIT5 CAND1 EEF1G HCFC1 DDX21 RPS5 RPL14 CAPZA2 ECI1 RCC2 RPS24 PRPF4 TAF9 RPS9 TMCO1 DHX15 TXNL1 ANXA5 RPS8 TALDO1 NUCLEOLIN DDX39B HACD3 FDPS TUFM RPLP0 EEF1A1 SNRPD3 BCR EPHX1 PRPS1 CISD2 RAB1A RPS14 MCCC1 RPL35 PC TMPO RPN1 EIF3C PREX1 RPL5 PAICS DARS1 STMN1 AHCY VPS13D XDH TP53 IPO9 ADH5 ALDOA CASP3 RANBP1 ATP5F1B TPI1 XPO1 MSN LDHA EPRS1 RPS23 PSMB2 ACLY ST13 EIF4G3 DSP STAT5B DAD1 RPS4X RPL18 NONO LRRC59 RPL37A MRTO4 GPHRB ARPC3 S100A8 CDK1 PRDX1 RPL21 DSG1 PCBP1 DDX18 ACTR2 TIMM44 NOP2 VDAC1 RBM27 HNRNPF DHX38 RUVBL2 EIF3E AFDN TRIM28 RPL18A INTS12 RPS19 PDCD6 PRDX6 CSE1L GNA13 CMYA5 SNRNP200 RSL1D1 HSPA8 CCT5 SRBD1 NDUFB9 VCP ARHGAP6 CPNE3 PSMC2 VARS1 ADSS2 YARS1 CCT8 NARS1 TRAP1 CHORDC1 PIH1D1 RPS27 PSMD6 ARGLU1 HNRNPC LDHB RPL13 CHD6 FANCI PHF3 RPL11 PPP2CA PRPF8 NUDC AGAP3 PFKP DDX5 CKB PARP1 SLC25A11 DHX9 AIMP2 NEDD4L RACK1 GANAB OBI1 ENO1 PHGDH GNAS COPS3 DEK EIF3M PSME3IP1 PSMD3 DVL1 PSMB1 KPNB1 RPN2 LRIF1 STIP1 RPL19 TKT GOT2 RPSA MDH1 LEMD2 ATP1B3 EIF2S3 PFN1 CCT7 SSB PCNP YWHAQ CCT6A RAB6A AMBP

Column: mmc5.xlsx-SAINT_NT_Analysis_CDC45_vs_GFP-Prey
Genes (470): DEK SNRPD3 DDX3X TTN OBI1 CMYA5 RPL17 PTPMT1 IPO5 RPLP0 NUCLEOLIN ELOB DCXR RPL22 PPIA DYNC1H1 STUB1 CYB5B ARMC9 EIF2B1 ABI3BP HIRIP3 MACROH2A1 GPI TUBG1 PSAP PPP1CA ATP5PB RPL37A CCT2 ATP1B3 SNRPB ALDOA PRDX6 KMT2C PRPF8 TOMM20 RPL38 NOP56 TP53BP2 RPS6 ATP5MG FOCAD XRCC5 SNRPE APMAP GYS1 HNRNPU RPL19 RPL18 RPL6 RPL14 RAB2A TALDO1 PCCA DHX9 HACD3 ILF2 SLC25A13 TRIP11 KPRP IDH1 ECI1 NPEPPS GANAB XIRP2 HPRT1 DSP FANCI IRS4 RPS20 HSP90AB1 ARHGAP6 PC XPO1 VDAC3 ARPC4-TTLL3 CASP3 APBB1 RANGAP1 ARHGEF17 RPL7A ADH5 EIF3K FDPS ARF1 RAB1B SSB GNAS ATP5MF H4C1 RBM39 CCT3 PCBP2 SHMT2 TIMM44 EIF4A1 PARP1 CPNE3 SALL2 PIH1D1 CCT7 DDX6 AHCY LCP1 CBX1 ANO5 BUB1B DSG1 NSFL1C CHORDC1 CAPZA2 RPN1 RPS3A TUFM SUPT16H BCLAF1 SURF4 DNAH3 PGK1 FASN YWHAE CYB5R3 TLN1 NME1-NME2 ALG10B EIF4A2 KIF21A SMARCA2 PRMT5 RARS1 ILF3 PSMA7 DHX15 NOP58 RPS4X PSMD2 RAB6A MRTO4 DNASE2B RUVBL1 RPL28 PPM1A VDAC1 BSG GOT2 SHROOM3 CDK1 RAB7A MAT2A DARS1 SARNP ATG4B RPSA HNRNPR ARGLU1 KPNB1 DNAJC17 COX4I1 FBL HSP90AA1 RPL24 FABP3 H2AZ2 ATP5F1B LDHB TRAP1 HDLBP HBA2 AP1M1 NACAD TNXB RPS26 EXOC4 H1-2 HSPA1B PPP2CA CISD2 NOLC1 RBM27 RPL27 MSN ITGA11 RPS19 MYBBP1A RPL27A SYNE2 DDX18 HLCS EPB41 DNMT3A PLCL1 EIF3D ROCK1 DNAJB1 RRM2 SFXN1 RPL11 PHGDH RABL6 DDHD2 NONO RCC2 EEF1G PREX1 MDH1 BCAP31 VPS35 DDX39A CACYBP S100A8 FLII USP47 LUC7L3 RAB11B AHSA1 MAGOHB RPS23 FTO CSE1L LSS LPL SUGT1 SRP14 RPL23A SAR1A RPL23 MCCC1 BTN1A1 HSPD1 DYRK1A RPL4 EEF1A1 ATP5F1A AIMP2 VPS13D RTN4 DOCK5 PGAM1 RPS5 THAP4 EIF3A API5 H2BC15 HSPA8 GAPDH RPS27 ASNS RPS2 FLNA LARS1 HNRNPM EEF1A2 VDAC2 VPS26A EIF4A3 YARS1 ST13 CCDC22 XRCC6 VARS1 SF3B1 G6PD RPS3 AMBP YARS2 DVL2 RPL13A EPHX1 WDHD1 HNRNPA1 RPL30 SLC25A3 RPA1 U2AF2 PSMD8 NACA DDX39B EEF1E1 PSMD6 SRP54 RPL18A CKB RAB5C RPS10 CCT8 HNRNPAB ANXA5 EEF2 LRRC59 RAN RPL13 TAGLN2 IPO7 SYNCRIP HAT1 L3MBTL1 COL27A1 PSMB2 RPS24 HNRNPF EIF3L TRIM28 RSL1D1 GTPBP1 PSMC2 RPN2 MKI67 PCNP INPP5F CCT5 PTBP1 CCT4 PSMD3 H1-4 CLTC CCT6A DDX5 ACACA ABCE1 EPRS1 PRKDC ACTN4 XDH HCFC1 CROCC LNPEP EIF3M RPL7 PDCD6 EIF3C RPS15A TRIP13 YWHAQ PSMB1 ARPC3 RPS16 MYH9 DVL3 SF3B2 TOMM22 NSUN4 KIF2C RUVBL2 EIF3E PFKL LBR CLN5 DVL1 SRSF11 EBP WASHC5 PFN1 STIP1 SNRNP200 SLC25A6 GDI2 PFKP EIF5A COPS3 QRICH1 TAF7 ZBTB38 GART DDHD1 EIF3B CAP1 NDUFB9 PPIB ZSWIM8 ANXA2 TMPO HERC2 RAC1 GCN1 HNRNPA2B1 RANBP1 KPNA2 RPS8 PHB2 PCBP1 UBA1 MUC16 LRIF1 ACO1 RPL10A RPL29 RPL21 RPS25 RPS14 VIM CDC37 CENPE PAICS RPAP3 PPWD1 CANX ATP1A1 ATP5MK RPL8 RPL35 RPL15 PKM UBA2 JUP ADAMTS15 MTHFD1 SLC25A5 TXNL1 CCAR2 BLTP3A NUDC HNRNPC TKT EIF2S3 VAPA PSMD13 MDN1 POLR3D TARS1 DDB1 DSG2 EPPK1 PSMD1 TUBB UBN1 LDHA CTTN MCM3 ACTR2 RPL5 DDX21 ENO1 ITPR3 SUB1 ZSCAN9 KDM6A DDOST IPO9 NUDT21 PLD3 GNPDA1 R3HDM2 FEN1 TPI1 PRDX1 ACLY CAND1 PRPS1 RPL12 TMEM63A RPS9 TCP1 SF3B3 TPR PSAT1 RACK1 NPM1 ZMPSTE24 PGD SLC25A11 CDC45 HBB NOP2 HNRNPA0 IST1 USP14 IGF2BP1 YWHAZ KCNJ12
